Paper: PMC11793774 (part 1 of 25)
Gene lists read by software from the paper's tables and supplementary files (Rummagene). Names were converted to human gene symbols, whatever the organism studied; row order is not kept.

Column: ppat.1012456.s002.xlsx-Activated_cDC_2dpi-Unnamed_0
Genes (641): CD200, SEMA4D, RRP7A, NT5C3A, IRF1, UBE2Z, PTCD2, GAS7, ZNF292, REPIN1, ACAD10, NAAA, PPP4R2, IDO2, GNS, ALCAM, ALOX5, PSMA5, DSE, IL1R2, DESI1, ETF1, DCAF6, SLFN12L, LYST, EIF4B, CYRIA, ATP13A1, RAB5C, TMEM131L, TRIM22, KIF13B, RELL1, SNX6, JPT2, TREML2, PDCD5, SENP6, EML4, LAMP3, IDO1, CORO1A, EIF4EBP1, ST8SIA4, SAMD9, APOE, SLFN13, PPM1G, PSMD8, MPEG1, RUFY3, RAMP2, FOXN3, AK2, CAVIN3, SLC39A1, ACHE, ARHGAP26, MVP, GORASP1, APOBEC3D, BCL2L14, MITF, CXCR4, HABP4, TTYH2, PRCP, TRAF1, PLA1A, PTK2B, LDHA, EEF1G, TOMM7, PIP4K2A, MRC1, GPX4, RMDN3, RUBCN, MACROD2, DRAM1, PSMB10, EIF3K, AP3B2, VAMP8, ADAR, PSMD3, ZFHX3, GPR183, GUK1, SAMHD1, CASP1, PRDX6, DHX58, MED30, WARS1, IGSF8, NCOA3, NANS, RAMP1, ARHGAP22, CRIP1, JADE2, NR1H2, ANXA6, ANKMY2, CAMK1D, TBC1D8, MFSD1, HEXB, UBD, TMEM50A, CD2AP, YPEL5, PABPC1, KEL, HNRNPH2, JUNB, MYD88, TCF4, CCL18, PFKFB3, MX1, CD63, TLE2, PRDX1, LCN2, FCN1, RAB8A, NAV1, UBE2W, IFI27, GIMAP4, NPM1, MAP3K14, TAX1BP3, CYB5R3, SERPINB1, ISG15, GADD45A, F3, RFTN1, FLNA, CPEB3, MCUB, LYN, UBE2L6, NUDT21, GRN, EMILIN2, HOPX, SERPINB10, EZR, DNPEP, SLC38A5, TMEM123, COTL1, IFI44L, ANXA1, SAMD9L, APOL2, IL7R, RBM17, QARS1, KIF2A, IFIT3, CXCL10, TNNT2, PQBP1, PPM1M, RBCK1, SOD2, ADK, CISH, CLEC2D, OAS3, LCP1, RUNX1, EIF2S2, BTG2, OPN3, SLAMF7, MCMBP, RAC2, TOR1B, PTPRCAP, CARS1, RGL1, GBP7, HERC6, HSH2D, PATL1, DIP2A, RNF144B, MT2A, NAP1L1, TGFBR1, GPX1, PIK3AP1, AIM2, UBE2E2, PI4K2B, TACC1, BCL2A1, DECR2, SHC1, RIN3, ZNF708, FGF9, IRF5, STAMBPL1, PSMB6, PML, MICB, RPN2, HM13, INSIG1, APOC1, ACTR3B, PIK3CG, BZW2, NAGK, CCNI, COX4I1, UNC93B1, SNX10, ADAP2, MOCOS, CERS6, IFIT1, JUN, ADA2, EIF3G, RTCB, CLEC2B, TPD52, ARL6IP4, ISG20, FBXO27, TRIO, DYNLT1, CD47, RACK1, LASP1, IGFBP4, PSMA2, ALOX5AP, OAS1, CALR, HELZ2, CYBA, NMI, SHISA5, DNM1, PTPN2, FABP4, SUPT3H, PTGER4, SP110, CREG1, CENPV, SNN, APOBEC3A, SP100, DENND1B, MRPS18B, RRAGD, RSRP1, MCU, SCARB2, DBNDD2, CSTB, BATF, RIOK3, EHMT1, FGD2, TNIP2, SLC25A6, ACSL1, HVCN1, SMCHD1, BATF3, RNF115, TFPI2, PSMA6, EIF3E, OTUD1, FSCN1, S100A4, GLUL, FAM111A, HSPA5, JUP, ASNS, VRK2, TYROBP, ATG3, SEC23IP, KCTD12, SESN3, MPZL1, IL1RN, ATF5, RAB10, SPATS2L, FDFT1, DDX60, NAPA, CD38, DNAJB4, NAMPT, SELPLG, SNX5, OAS2, CYTH1, APPL1, NEK6, PARP12, KLF6, SLC3A2, IRF9, SH3GLB1, POR, PSMB2, SREBF2, TMEM140, TSC22D3, TMEM14A, ICAM4, MRAS, CST3, IFI35, SMARCA5, CEP170, GLIPR2, KCTD14, PLAC8, IRF7, PMAIP1, ANKRD10, LGALS3BP, ANKIB1, PSMB8, CUL1, PLAAT3, ITGA4, ECE1, N4BP1, SARS1, CLNS1A, CD164, CBR1, IRAK2, BAZ1A, TRANK1, NINJ1, SAMD4A, CD80, ARPC5L, FOXO1, LTBP4, HARS1, SHFL, HES4, TWF2, BST2, NSA2, INHBA, PLA2G4C, GTF2H5, IFI16, TRIM25, P2RY10, CCDC88A, IL15RA, PFDN5, ARMCX1, SPHK1, SIKE1, DGKH, HCST, PLP2, ARHGAP10, ABI2, CD52, SUZ12, PET100, EEF2, CXCL13, ABTB2, PLAGL1, NUCKS1, NECAP2, DRAP1, STAC3, YARS1, CDKN1A, DOCK10, KIF5B, IL13RA1, GAB2, TRIM5, NFKBID, RIGI, CCL17, LDLRAD4, PARP14, MOV10, APOBEC3H, SIGLEC1, CXCL9, PTPN1, LAP3, NGLY1, SMAD7, KCNMA1, SPOCK2, CLASRP, AMZ2, P2RY8, OASL, DEK, IRF4, PLAAT4, RAPH1, RASSF2, ARMC8, AHNAK, MVB12B, MTSS1, HMGN3, IFI6, PSMA4, LRPPRC, VOPP1, TIGIT, ERO1A, PDIA6, VPS13B, RIPK2, STING1, SDCCAG8, SLC6A9, SLC1A5, DGKE, RNF213, FBXO6, GARS1, SCIMP, CMPK2, COQ2, CISD2, DTX3L, CD1B, DGUOK, RGS10, CDC14A, SNX2, CD1E, CRYBG1, SDC4, SPTLC2, LTA4H, TARS1, HIPK3, IFNGR1, SDC3, ATF7, SIL1, DUSP4, SKAP1, SLC43A2, CEP350, MARS1, HERC5, PPM1J, RILPL2, STAT2, TPI1, CNP, SEC61G, STX17, MCEMP1, H6PD, PGAM1, PRKAR2B, SERPINA1, KCMF1, CD3E, VMO1, RANBP1, CXCL11, NEURL3, HMOX1, GRAMD1A, NXPE3, MRPL40, BID, TREX1, ARF6, SGMS1, CHMP5, MYO7B, CMTR1, DENND4A, MDK, USP12, CHD3, EEF1B2, CD40, MYL11, CUL3, NCF4, CACNB4, SLC35B4, SH3BP1, MX2, ODC1, TNFSF10, YWHAH, NME2, TRIM14, ATP2B1, ANKRD24, NET1, PLSCR1, IL18BP, APOC2, FLI1, ARL6IP5, ABHD3, GOSR2, TNFSF13B, UXS1, RELA, OGFR, SPSB3, SEC31A, IFIT5, LILRB4, CGAS, HTR7, GRIPAP1, RNF145, RAB13, MPP1, HSBP1, MPHOSPH10, IGBP1, PSME2, DISP1, EXT1, SYNE2, CCL19, LTB, DDIT4, HCK, IL6ST, XAF1, NRIP1, NABP1, CHST11, IRF8, SLC39A10, MGAT4B, EHD4, STMP1, CSF3R, CD3D, FUOM, USP15, GBP3, CIMAP1B, SUMO3, ATP5MC2, MINK1, DDX60L, NBN, CCT6A, XBP1, ZFAND5, ZNF581, SLC25A3, PSMB9, STX11, CPVL, CCL22, SINHCAF, PSMA1, STAT1, RSAD2, XRN1, PHF11, EAF2, TDRD7, EGLN3, LIG1, SERPING1, FGFR1, PSME1, EIF2AK2, ASAP1, KCNH7, SUCNR1, ZNF366, PLD4, LIMCH1, FLT3, ARHGDIB, SAR1A, EIF3L, HDAC3, SLC22A15, PSMF1, GNB4, CARD19, FBXO7, YPEL3, BPTF, SRGAP2, TRIM21, A4GALT, PARP9, PTPRC, IFI44, GLDN, RFXANK, TUBB2B, TFEC, IFIT2, APOL6, SLFN5, RALBP1, PSMD14, MSMO1, ATXN2, LSM2, TCIRG1, NLRC5, RDX, ZDHHC24, JDP2

Column: ppat.1012456.s002.xlsx-Activated_cDC_NX-Unnamed_0
Genes (228): TMEM268, GRB2, CCL22, RASL11A, GBP3, MECP2, UFL1, KYNU, CBX1, TXNIP, TRADD, PALM2AKAP2, TBC1D10A, ATF5, IFI27, TNKS2, ATF7, SDC4, SUCNR1, RASSF2, INHBA, A4GALT, TGM2, EPB41L2, EIF2B3, IL4R, SLC25A39, CST3, APOL2, KLF12, TTC3, ARID5A, LY86, KCNMA1, TUBB2B, AGTRAP, TBC1D5, IDO2, CSTA, SIN3B, PCBD1, RARRES1, IL7R, PLEKHO1, CD33, FCER1G, ANXA5, PLEKHJ1, STAT1, ZNF292, SMNDC1, TM2D2, RCSD1, CDC42SE1, MAP2K4, LIMCH1, POR, ARF6, DAPP1, PLA2G2D, EPSTI1, C1QB, ZFYVE26, APOE, RNMT, NGLY1, HERC6, WWC2, PCNP, AKIP1, NUDC, FOXP1, CXCL11, SNX11, REST, CD44, EDNRB, XRN1, AIRE, PPP1R16B, IFI44L, SGK1, PECR, ARRDC1, FAM107B, VSIR, ANK3, CYSTM1, REEP3, ARHGAP10, COXFA4L3, POMP, CCL19, RABGAP1L, DYNC1H1, DDIT3, SLCO5A1, PRKAR2B, LIMD2, PKD1L1, PRDM1, PTPN1, LYPD1, VAT1, PLAC8, IFNGR1, DCAF5, RBCK1, SYN2, NUDT9, CYP2S1, SOCS1, SH3BP1, PRDX6, GNG2, UBL7, TIMP1, RRP7A, UNC93B1, SH2B3, CCL17, SERP1, DPP7, CCL18, NEK6, ASAH1, GBE1, ADA2, FGD2, BBX, RAB6A, ST8SIA4, GDI1, ATP6V1A, GCNT2, PHF21A, PPP1CB, PLSCR1, LIN7C, ACP5, FLT3, CNPY3, OXR1, CCT2, DNAI3, FOS, CNN2, RGS10, ZNRF1, ST3GAL6, BCL2L13, CXCL10, UBE2L6, RAB7B, MX1, MTSS1, CTIF, DAPK1, DARS1, CD80, HEXB, TMEM150C, PLXDC2, RSL1D1, ZBED1, PARP8, SDCBP, ASAP1, TWF2, GM2A, MRPL39, MAT2B, PAFAH1B1, ISG15, MRC1, NAV1, LACRT, GRHL1, TRIM38, SLC30A9, SETBP1, FAM162A, ATP8A1, IGSF8, RAMP1, RAB32, HINT2, CFD, MYLIP, PLAAT3, EXT1, DHX58, PKIB, FABP5, MRTFA, ZNF672, DELE1, DYNC1I1, FABP4, IL1R2, LGALS3, TIPRL, PSAP, WWP1, TMEM256, CD68, ARHGEF6, TXNRD1, SDC2, PSMD9, PLAAT4, CDK4, HUWE1, SERPINA1, EMP3, STX11, TIFAB, GPNMB, OSTM1, MED1, MX2, INPP5F, ATP6V1C1, FGFR1, TXNDC17, GNA13, IRF1, CSTB

Column: ppat.1012456.s002.xlsx-B_cells_2dpi-Unnamed_0
Genes (232): TRIM21, PAPSS1, S100A6, DHX58, RGS16, SAMD4A, LIMK1, SMCHD1, PHF11, PARP9, PSMB10, TMEM123, FCRL5, MX2, EPSTI1, LAP3, ABHD3, PROC, TMEM140, STYXL1, PSMB8, ARHGEF3, NMI, SMAP2, TRAFD1, SP110, FGD6, RBCK1, TPI1, S100A4, SIGLEC10, GSN, KCNH7, EHD4, ATP5PB, IFI44, MT2A, BCL7A, ZNFX1, CD38, SOCS1, SAMD9, STAR, SLC38A5, RAB5C, EAF2, GBP7, CIRSR, CDK4, CD44, DYNLT1, ECE1, NLRC5, CYB5R3, NAGK, FCER2, OASL, CSTB, IFIT5, MRPS25, ING2, DDX60L, ANKRD39, HSD17B12, LTB, JCHAIN, ISG15, GIMAP6, ALKBH7, PSMB9, PARP12, ABHD6, DDX60, MARCHF3, IFIT3, CHMP5, IRF1, CIMAP1B, GPX4, DEPP1, TSLIG3C, PLSCR1, SRSF11, ATF6, SCAPER, IFI27, NUB1, TNF, LGALS3BP, HERC6, MX1, CGAS, RICTOR, TRIM5, TREML2, HSH2D, B3GNT2, UNC93B1, FABP3, SAMHD1, DTX3L, TADA3, ZFP90, CASP1, TRIM22, ANXA4, IFI16, NUCKS1, EIF3L, PLA2G4C, IFI6, SAMD9L, CST3, JAK2, TRIM25, CDYL, TSPO, IFIT2, SPATS2L, RNF213, OAS2, IFIT1, UBXN7, PLTP, FDFT1, IFI44L, BCL2L14, GBP3, CUTA, RUFY1, COPRS, TNFSF13B, UBE2J1, APOBEC3H, TXNIP, ST6GALNAC4, PLAC8, PARP14, UBE2L6, CD48, NSD3, RIGI, STAT1, HERC5, NME3, RUNX3, PARP15, BST2, NAPA, FBXO7, STMN3, KPNA1, NPC2, PTPMT1, PGD, TRMT112, VDAC2, ADAR, TMEM131, RTCB, CDK5RAP2, ZNF267, APOBEC3D, ZFTRAF1, RABGAP1L, PPM1K, SQSTM1, CMPK2, PI4K2B, CDKN1A, IRF7, APOL6, EIF2AK2, SP100, HELZ2, NT5DC1, XAF1, ITGAX, DEK, CXCL10, STT3B, ANXA1, HMG20B, OAS3, GLCCI1, CRIP1, NT5C3A, EIF4A1, GPR137B, DENND1A, EVL, TBC1D1, SLFN5, MAN1A2, OAS1, PLAAT4, SMS, PSME2, NBN, CMTR1, RERE, IFI35, DRAP1, EGR1, PML, RNF114, FBXO6, XRN1, SLFN13, PRDX1, LGALS3, SLC11A1, APP, USP15, TRAPPC5, RSAD2, SPAG16, ISG20, ATP13A1, HAGH, HP1BP3, EXT1, USP25, APOL2, PIK3R6, SHFL, TRANK1, FRG1, SNX5, FAM107B, STAT2, DERL3

Column: ppat.1012456.s002.xlsx-B_cells_NX-Unnamed_0
Genes (283): S100A10, UBAP2, PJA2, FGD4, ACAD10, ARF6, TENT2, BST2, EIF4B, MOB2, COXFA4, CHCHD10, UBE2V2, S100A8, HMOX2, FABP5, RAB24, GSAP, MGST3, GPR34, GCC2, DPP7, RBM18, ABLIM1, P4HB, APBB2, CEBPB, SUSD1, CHERP, ATP2A2, MGAT4A, CTSS, PARP6, RBPJ, LCP1, DBI, ATP1A1, NUFIP1, ALPK1, ATM, GUK1, JCHAIN, MZB1, RASA2, CYTIP, TRIAP1, MEF2A, HSPD1, CD9, PSMA2, EIF3A, GPR65, EIF4A1, CRIP1, SAT1, LMNA, HOPX, TMEM50A, LCK, SEPTIN11, IL13RA1, STARD3NL, XPO4, PLEKHA2, RMND5A, MMP14, RRBP1, S100A6, USP25, VPS36, AP1S2, FCRL1, LRRC8C, PPT1, LAMTOR2, CTSC, RAB1B, CDC123, AVL9, PRCP, ANXA2, BCL2A1, AKT3, CCM2, ANP32E, TKT, CMTM6, SESN3, RETN, UFC1, FAM50A, SUCLG2, TNFSF12, APP, REEP5, SCIMP, DYNLL1, MGAT1, CHCHD2, KIAA0040, FCER1G, WSB1, ZMYND8, GSN, BRI3, CST3, SMYD2, OSTC, CR2, ANKRD39, LAMP1, TRMT112, ATOX1, MRPL34, NUP210, SATB1, ARHGAP32, AK2, ARRB1, SLC15A2, RRN3, RTN3, EFR3A, ECI1, TOP3A, ZYX, APOE, SUPT16H, NCF2, TMA7, VDAC3, CLINT1, SMS, RANBP9, GRN, MED27, RNF38, NIT2, EFHD2, CLEC17A, CXCR4, ZNF107, PDE4A, PRDX1, RAB27A, HNMT, FOXJ3, CEP85, TXLNG, SRI, VPS72, GPBAR1, IQCB1, CNDP1, UHRF2, GPR25, RAF1, C1QBP, NAAA, CMPK1, GLIPR2, IQGAP1, HMGXB3, SERPINA1, ABRACL, CXCL16, GLRX, HTATSF1, CD14, GGA2, GALNS, S1PR1, AKAP11, RAN, ANXA7, CPM, RIN3, HEATR5B, R3HDM4, ID3, NCOA4, CAPG, MYO1C, LGALS3, ZNF593, CD68, SLC11A1, VIRMA, SMCHD1, DBNDD2, MACF1, GLB1, PBDC1, S100A4, NDUFB3, AGFG1, ANXA1, CLTA, LIMS1, PPP1R21, HHEX, RAB31, HACD4, SH3BP1, ATP10A, ATP5MJ, CLEC4A, STING1, GNPDA1, AIF1, IFNAR2, AEBP1, CD83, FCGR2B, CTSB, TIPE3, TSPO, GAK, ALOX5AP, YWHAG, UNC50, EXOC5, IL2RG, ATP6V1D, VASP, CEP192, ST3GAL6, IFI6, CAPZA2, SPMIP1, IFI27, BHLHE40, STIP1, TYROBP, PTTG1IP, ANXA4, PRKAR1A, CYRIA, IRF8, DHRS7, BEND5, RNASEH2C, PPARG, PLEKHG1, CLK4, DAZAP2, DSTYK, CYP27A1, NDUFA5, CALY, APLP2, PLXDC2, PLAAT4, FN1, SMNDC1, FTL, DIAPH1, CFD, KYNU, DDX46, SDCBP, HSD17B4, PSAP, PNP, FHOD1, SGK1, PARVG, VCP, SIGLEC6, HP1BP3, CCL18, DNAJA1, COPB1, MCEMP1, MRC1, CD163, C5AR1, ZEB2, PRDX3, PREX1, MANF, DDX41, ICAM2

Column: ppat.1012456.s002.xlsx-cDC1_2dpi-Unnamed_0
Genes (947): YWHAZ, SRSF4, PSMD3, XRN1, GRSF1, PLP2, FGD6, TRA2B, MS4A7, KLHL6, SMARCA5, REPIN1, DEDD2, ASAP1, DECR2, RSRC1, PPM1E, PPP4R1, SHFL, PRKRA, FAM162A, LRRC59, C1QB, ARHGAP5, SAR1A, HPS5, RAB5C, MYDGF, TTC39C, ALG8, NFKB2, CSDE1, SLCO5A1, EHD4, CLNK, PDE7A, MRPL40, MGAT2, MTHFD2, MFN1, FAM13B, RIPOR2, ARF6, CACUL1, DCTN4, PTGER4, EWSR1, APH1A, ZNF609, ATP6AP1, MED29, HNRNPH2, PXK, APOL6, VAMP8, CHAC1, NRBF2, SPSB3, SCLT1, IFI35, MED31, C1QC, COPA, HNRNPDL, ITM2A, PDIA3, SCARF1, EIF4ENIF1, IL15RA, ZFHX3, SLC10A7, PTPN22, CD9, PPM1G, CYRIA, ARMC8, DGKH, MED10, NSD2, GTF2A2, RWDD4, MXD1, UBE2L6, KCNK6, UTP25, CGAS, STRAP, PTPMT1, SNRPA1, LGMN, JARID2, TNIP3, HDAC9, RNASEH2C, BID, TMEM50A, ERO1A, PELI1, MAPKAP1, RAB32, BCL2A1, MORC3, PSMA2, YBX3, AFDN, RAMP1, CAPN1, COX7B, PGP, RAB8B, DHRS9, ZFP36, AIP, FNDC3A, NRROS, ERC1, SPG21, CLEC2B, IL13RA1, RNF149, LGALS3BP, CAST, SMAD2, TNIP2, TOR1B, VPS28, SRRM1, ATF3, MAP4, RASGRP3, SAMD9L, AHNAK, DRAP1, AP1B1, SGPL1, AIDA, SLFN13, CDKN2D, ABHD2, KHNYN, HINT2, CXCL10, TMCO1, APOBEC3D, OTULINL, GBF1, PRR13, CASP3, EEF1G, RAB13, GRIPAP1, PITPNA, CCNJ, TGFB1, SLC25A6, FOXN2, DDX60L, CD38, ADAM8, RETREG2, TRERF1, EFL1, PNRC2, SIAH2, SERTAD1, ALCAM, HNRNPD, ATP2A2, AVEN, HRH2, SYNE2, NRIP1, GSDMD, CCR7, NR4A3, SH3BP5, KRTCAP2, RUFY3, TRAF2, AQP3, ARMCX3, ETV6, SLC15A3, IFNGR2, SAYSD1, UCP2, AEBP2, REPS1, MCU, SATB1, CERT1, MOB4, MAP2K6, PTEN, HTR7, NAPA, MT2A, JUP, PKIG, TBC1D1, MEF2A, PI4K2B, BCL2L14, PPP1R14A, DDX47, MSRB1, SBF2, APEH, MTHFS, DAD1, TUT4, BLZF1, PML, NSA2, TRIP12, ST13, RNASE6, SUZ12, NHLRC3, ISG15, MRPS34, PTPRJ, OMA1, TAOK3, SCARB1, RBM47, P4HB, RTN4, TMEM256, FBXW11, ANP32E, CUL1, EIF3D, GMPR, PLPP1, ETV3, OAS2, AP1M1, SLC16A3, COQ2, DNAJC3, NABP1, PHF20, CDIP1, ITPK1, S100A6, CISD2, DESI1, SLC39A7, GM2A, SPCS2, SDCBP, DCTN6, BEX4, CMPK2, HIVEP1, KDM2A, ELL, SLAMF9, NCALD, ICAM1, TNFSF10, TANK, JPT2, RRBP1, SMARCD1, ITGB7, XRCC1, CMTM2, EPB41L3, BSCL2, ACIN1, DYNC1LI2, SEC13, DOCK5, SLFN5, GBP3, IRF2, IFIT5, YBX1, FAM120AOS, ANK3, MYO1E, DNPEP, VAMP5, GPR137B, NUDT5, CERK, ITPR2, PHF11, SUCO, DENND1B, PAFAH1B1, CCDC25, XAF1, PIK3AP1, RELB, PLBD1, N4BP1, NUCLEOLIN, ARL5A, IFI27, ACAA1, PPP1R18, TCIRG1, CIMAP1B, TCEA1, ARHGEF2, CETP, IFI16, WARS2, ZNF267, ATL3, CMIP, GTPBP1, PAN3, CFLAR, OAS3, NKTR, RIGI, UXS1, ZFAND6, ANXA6, TRMT112, EIF3B, SRGAP2, SIRAL1, IRF7, RDX, SRGN, PIP4K2A, FKBP5, DNAJB1, TADA2A, ELF1, NDUFV3, ITM2B, PLAAT3, MAP4K4, ANO6, OTULIN, ATP1B3, RHEB, DHX58, ZUP1, GNA13, SAT1, SLC1A5, ANKIB1, NFATC2, KARS1, POR, PADI2, ATG7, CFAP97, AIM2, TRIM25, HEXD, EXPH5, ITGA4, KLF6, SHC1, ATF7IP, IFIT1, CNIH1, NRDC, FOXP1, CIITA, ROCK2, RGS18, SCN9A, NFATC1, DGUOK, RABGEF1, CYB5R3, RELA, HSH2D, EIF3E, DCUN1D1, TBC1D8, TYROBP, SLC41A1, MBTPS1, LTC4S, ZNF664, RNF19B, CDC14A, ANKRD11, EXOC7, MAN2A1, VDAC1, ANAPC13, TRIM5, GRB2, TMEM87B, LASP1, TNFRSF1A, MFSD1, FNBP1L, RAB1A, CCDC22, NOTCH2, NT5C3A, MAPK9, AHCYL2, STUB1, LPAR5, ZNF595, PFDN5, TOX, SHKBP1, STIM2, ABTB2, LMNA, H1-0, CCND1, MCL1, NSMCE2, CRYL1, TIAL1, EIF3G, PGAM1, TXNRD1, SERINC1, LSR, TOMM7, UNC93B1, HERC6, NFIL3, SNX14, CDK9, ARHGAP27, SLC25A19, CD52, CNOT11, HCST, TNIP1, IRF1, MRFAP1, UBA3, RNF213, STK17A, CHMP5, ATOX1, MX1, SPTLC2, FDX1, STAMBPL1, MYO9A, SLC66A2, HSBP1, IL2RG, CCDC186, ETF1, GPR132, AP3B1, PALM2AKAP2, IMPDH1, OASL, TBK1, ATIC, HBS1L, CITED2, DDT, GNB1, TFG, HDAC1, POGZ, IGFBP6, IFI6, CRIP1, ADRB3, KLF3, UBE2E2, CLASRP, AIFM1, ZDHHC24, UBR2, GTPBP2, RUNX3, INPP5F, HNRNPUL1, FBXO34, WNK1, CDK2AP1, G3BP1, PSMD13, UBE2L3, PSME4, IKZF2, COX20, UBE2V1, DUSP5, CDC42SE1, HMOX1, FCHSD1, THAP12, SAMD4A, PTPRCAP, SPCS3, SETDB2, TMEM63B, PIH1D1, RASSF2, NCF1, SIPA1L1, USP47, FBXW7, CUEDC1, PPP4R3A, BIRC6, HDAC10, GPR34, APOL2, PMAIP1, REL, NAAA, ZNFX1, ZMYM6, IFNLR1, KCNH7, PRPF38B, IMMT, PAG1, BBLN, PHKB, RABGAP1L, IDO1, WAPL, RASSF3, ZBTB46, GPBP1, AFG3L2, KLF10, IFIT3, IVNS1ABP, SH2B3, MAGT1, SLC6A9, MTO1, ATP6V0D1, POLR2H, SDC3, GLB1, RWDD1, TBC1D4, HVCN1, CD83, PTPN4, PPP1R21, PRIMPOL, ST7, PRRC2C, SCMH1, PLA2G4C, OPN3, LRRC14, MAP7D1, RAB10, RGS2, CFAP298, CD200R1, SPTAN1, ORMDL2, ARIH1, PHF14, CSF2RB, SLC3A2, GRK3, KBTBD8, KAT14, CKS1B, OAS1, BST2, RBCK1, FAM174C, CHCHD10, KPNB1, KRCC1, MAP3K8, FCHSD2, CSRNP1, PARP9, SLC38A1, NMT1, TCF4, CYSTM1, PSMG2, FYN, FLNA, TRAPPC3, NBN, EPSTI1, DTX3L, EXT1, ATP1A1, PHACTR1, SLC38A2, BBX, LYPLA1, PEBP1, JDP2, TMEM127, NPM3, PLEKHF2, PGM2, CD80, HSP90B1, MEMO1, VOPP1, TPM4, GAB2, DCTN2, KLF8, RUNX1, SSR3, HECA, ATG5, ATP1B1, RAB2A, PPM1J, DNAJA1, GOLGA4, PAFAH1B3, CD164, PIGK, IMPA1, NUB1, EIF2AK4, MRI1, PPME1, EIF5, CIB1, SARS1, LSM12, FAM111A, PAOX, GNAO1, AGPAT3, UBTD1, RRP8, IGSF8, SPATS2L, S100A2, BAIAP2, PTPA, ST7L, GADD45B, CKLF, TNFSF13B, TMEM258, GTF2H4, GALNS, ATP5MC1, PHC3, PPP1R11, HERC5, APEX1, NSD3, KAT7, CEP170, SLC38A5, ZFAND3, DDX60, WSB1, DNAJC19, SLC25A28, ABL1, CERKL, EIF2AK2, CAPRIN1, BIRC3, ARHGAP22, MYO7B, TSC22D3, RRAGD, AXL, DDIT4, EXOSC5, LRP10, SMCHD1, UBE2D3, ITGAE, SKAP2, SUCNR1, MAP3K11, SMAP2, LCOR, MX2, MIB1, ARHGAP15, GNA15, DENND4A, MECP2, AOPEP, CNDP1, MPZL1, WASL, DDX59, SOD2, CPVL, VRK2, FERMT3, PHLPP1, GNAQ, FUCA1, DTD1, MR1, VAV3, CSNK1D, LYN, IFI44L, APPBP2, ADGB, OTUD5, LYAR, HM13, RELCH, MYADM, ARHGAP17, SLC7A5, ACO2, SOCS1, IGFBP4, TMEM131L, ARL6IP5, PARP14, SMARCB1, TSPAN3, RAB8A, AKR7A2, PDIA4, EED, CXCR3, GALNT7, SLC7A1, RPIA, SEC23IP, TRIB1, EPS15L1, ZC3HAV1, TSC22D4, CTPS1, RNF138, NAMPT, ST8SIA4, GPX4, NET1, RNF114, PSME2, ENSA, CCNL1, SLC31A1, TFE3, NAGK, FBXO6, CERS6, POLD2, TECR, ITGAX, CD47, MAPK8IP3, PRKCB, SUB1, SASH3, ARHGAP18, HNRNPU, RNASEH2B, GBP7, ZC3H10, GABRG3, TSC22D2, TMEM41B, SDCCAG8, MYCBP2, CYB561A3, HSPA5, GRAP2, AP1S2, TNFAIP3, TMEM243, CERS2, GET3, PLAAT4, SCAPER, SELPLG, PAK3, ARHGDIB, CFAP36, PPP4R2, TRIM44, DNTTIP2, CD48, LPP, NPC2, SLC31A2, MOB3C, MAGED2, WDR45, CLIC2, CERS5, PAPSS2, TCP1, JMJD1C, STX17, ASH1L, CCK, RASSF4, TMEM238, SBNO2, FCER1G, FAM89A, TNFSF12, RNF130, FARP2, CLEC12A, UBAC1, CALM3, GPCPD1, PIAS2, STAT1, AKR1B1, SREK1IP1, ADA2, CPNE3, LMAN2, RBM7, MRPL49, TOR1AIP1, WARS1, CASP1, DDX39B, ISG20, VPS52, XPR1, PPP2R1A, HGSNAT, SESN3, SLC43A2, ITGAL, NMI, SMCO4, NFKB1, NDUFB2, ACSL1, PSMA4, COX5A, RSAD2, EFR3A, DBI, RIPK2, NCLN, SLC9A7, BCL3, RSL24D1, CD2AP, BBS7, PLAC8, NXF1, LAP3, GFUS, RP2, TP53BP2, PUM1, TCEA3, LSM2, GCSAM, IFI44, VPS13A, PATL1, CXCL11, CAMP, CALU, PIM3, GALNT2, BORCS5, IFIT2, RRAGC, STAC3, CAMSAP2, CD1D, STK40, ST3GAL5, MAP3K1, MILR1, EIF3L, SLC41A2, FGL2, SFXN1, MAPKAPK2, FAM107B, PTPRA, DENND5A, CCDC69, DUSP1, XBP1, ARF4, CCPG1, MARCKSL1, MAP2K1, HSPA12A, SLC15A4, CDKN1A, SERPING1, ARL14EP, DCP1A, PHF8, EIF3M, NIN, SMG7, MAPK1IP1L, NKAP, RAB11FIP1, CYFIP1, PSMF1, DOK1, ARL6IP4, TWF1, RPN2, STX11, PDE4B, PLSCR1, SPINT2, CARD11, ARAP1, ARID1B, CYP27A1, NGLY1, CKB, CNP, DYNLT1, ADGRE2, PRPF19, SHISA5, SP100, PGGHG, ARHGAP31, PLXNC1, FUOM, MPG, UBQLN1, ZNF24, GNS, CHKB, APOBEC3H, MTAP, HIBADH

Column: ppat.1012456.s002.xlsx-cDC1_NX-Unnamed_0
Genes (837): KDM4B, DCTN2, AIMP1, IRF5, STAT1, ZNHIT1, STAC3, ANKRD10, SLC25A46, ABCC1, LGALS3BP, RAD23A, UFL1, EGR1, CCNT2, VPS25, DUSP1, MEF2A, EIF1AX, FYTTD1, HNRNPU, PLEKHA5, PRKAR1A, GOLGA5, C5orf15, CDCP1, IMPDH2, CXCL10, RABGGTA, THUMPD1, BRAF, ACADVL, GID8, P4HA1, STAMBPL1, BCL2L14, LDLRAD4, VPS13B, NUP153, PLAU, CSDE1, FDX1, SURF4, TRIM72, MVD, CNST, PHGDH, DDIT4, HSDL2, YLPM1, FAM107B, CCDC6, TYK2, PRDX3, MAML3, LMAN1, POC1B, CAMP, SEC23A, ENY2, PLP2, LAP3, HDLBP, ADH5, KLF12, APOL2, ADGB, PHKB, PCK2, RAB12, CCM2, MX1, PTOV1, JAML, ACAA2, COMMD3, IL2RG, NSMCE4A, S100A6, ISG15, PXK, NABP1, PHRF1, AASDH, NOTCH2, AUTS2, NEMF, DSE, MT1E, RBM27, TBL1X, TFDP1, ENOX2, PEPD, SKP1, EPRS1, RNFT1, SYNCRIP, IRF7, ERCC3, H1-4, SOD2, LEPROTL1, BCL2A1, KDM7A, FBXW11, ZNF700, DECR1, CCSER1, GPHN, DERL1, SYNE3, RER1, TBC1D1, ALKBH8, FBXO10, DENND10, LYN, WWOX, MRPL20, WARS1, TMEM50B, NISCH, TAPBPL, MRPL17, USP5, DAZAP1, PSMD9, PDSS2, PNKP, SUPT4H1, NCKAP5, ZNF277, ICAM1, EMC2, NABP2, HARS1, POLR3GL, PLAC8, MRPL51, RESF1, TTC3, NLRP3, ZFPM1, TNIP1, SUCO, ATP1B3, BRI3, IL6R, SCARF1, RANGRF, ERCC6, STK11, MRGBP, MTHFD2, SMPD1, BOLA1, RERE, TSLIG3C, PRKX, UNC93B1, SLC9A9, NAGK, HSH2D, CEP57, STRN3, FBXO6, GADD45B, NTMT1, NAPA, MED7, VTI1B, ST7L, UBALD2, SERINC3, WDR83, LBH, VSIR, IFNGR2, PEMT, CREM, ILKAP, EXOC7, MESD, GPR34, ATP2B1, RUVBL1, CHST12, NENF, LMNA, BIRC3, RBM22, SP100, SLC1A5, IFNGR1, TRIO, TARS1, MAP1S, KRI1, NDUFS8, MRPL14, CD81, MAP4, CD69, BANP, BRIX1, MRPL15, PSME2, ZNF267, DESI1, RMDN1, ACOX1, BUD31, H2AC20, AKIRIN2, CD68, TENT2, RASSF5, SMYD3, ARHGEF1, LRRFIP2, ANKRD12, NSA2, LACTB2, RXYLT1, FTO, NSD3, GPR183, SUFU, MTRF1L, MRPS6, PPM1H, PKN2, RBM39, EIF1B, PRKAR2B, CEP104, CLPTM1L, ATP10D, NR4A3, DNM1L, NCOR2, OGA, CSK, UBE2L6, MRPS18A, CD79A, PBDC1, SLX9, MYO1E, ATF2, MXD1, CITED2, BCCIP, RCOR1, SNU13, TAX1BP1, TMEM59, CSRP1, NECTIN2, NDUFAB1, EXPH5, ADGRE5, RC3H1, LYAR, ARHGEF3, CIITA, SDHA, IL10RA, VAMP5, IREB2, DAXX, EEIG2, RAB3GAP2, FAM53B, ZNF589, JUN, ELAVL1, CD80, RICTOR, NOAZFP, LACTB, RDX, FIG4, EPB41, EPSTI1, SHMT2, REPIN1, MED29, PGM2, XRCC6, CTDSP2, AQP3, UBE2S, H1-0, SLC35D2, CUL9, DEF6, PPCS, TNFSF12, LSM10, AAMP, RAB4A, PDE12, SPRYD3, ERC1, PI4K2B, APOBEC3H, SYNE2, PIGG, SCAPER, HGS, UBE2K, IGF2R, NDUFAF3, STMN1, ARHGDIB, SUCNR1, SF3B6, KAT6A, POP7, SAMM50, EFR3A, FOXK2, VANGL1, AARS1, MAP2K1, ZNF770, MAP4K4, TRPC4AP, DHRS9, NDRG1, TMEM106B, SRSF5, OMA1, CTSS, SNX29, TWF2, SLC33A1, ZNRD2, CEP85, KANSL2, ABHD12, LRRC1, FAAP100, CDH20, WIPI2, NYAP2, USP34, MBD2, FUCA2, SKIC3, CBL, RNF135, ANKRD26, MAT2A, PDCD11, ARL4D, COPZ1, CHCHD3, LTBR, PUM2, EIF2S2, UBR2, SLC38A2, ZNF699, BMP2K, LRP10, PPM1J, STK17B, DDX27, KPNA4, ARHGEF2, CTSB, SAT1, HSP90AA1, EXOC6, IFRD2, CHP1, HPCAL1, PHLDA3, C2orf42, PIM3, DSTN, ELOVL5, HIPK2, PMPCB, SEC61G, ANAPC7, RNF145, MTMR9, CNIH4, MIER2, CDK2AP1, ADAR, TRAPPC12, ARID4B, UFM1, RAB18, TANC2, NXF1, HSPA12A, CMC1, BDP1, SLTM, TMX2, SNX20, IGFLR1, IFI6, ST3GAL2, MAP3K5, SRSF7, ASAH1, TUFM, AGK, ETNK1, RUNX1, PSMA2, TMUB1, RAB6A, SNX25, NOP58, PDE3B, IDO1, EPB41L2, VOPP1, FBXL17, MX2, ELAC2, IRAK1BP1, CYTIP, LRRK1, BLOC1S2, SETD5, GSK3B, WDR13, ARL5A, TCF12, RAB5C, IRF9, SPECC1, CYLD, PRELID3B, ITGB1, COX20, SLC30A7, EFCAB11, UBA3, CIMAP1B, CHIC2, EIF3I, UBE2D1, SEC61A1, TMLHE, XBP1, DOCK11, NCAPH2, P4HB, STIP1, OGFOD3, KDM2B, BCL2L11, FCHO1, LGMN, MTREX, DTNBP1, NRDC, PITHD1, SLC35D1, GTF3A, AFF1, COMMD10, GALNT7, MAN2C1, TTC7A, RTF1, PTPN1, CASS4, ATP6AP1, IFI35, P4HTM, SPECC1L, CTR9, ZNF415, PRCP, DTX3L, RGS14, ST14, COP1, GYG1, SLC39A11, ARRB2, DNTTIP1, RBM23, UBE2E1, NFKB1, MED28, FBXO34, PCF11, TNFRSF11A, HSBP1, DENND4A, ST3GAL3, LRCH1, DNAJB6, PIP5K1A, APOL6, TM4SF5, CARD9, RAB10, RAB5A, NCKAP1L, MIER1, RAD51B, ZNF7, ST3GAL5, RAB1B, EXOC4, ACAP1, UBE2N, WDR89, MEFV, IFI44L, CUL1, TMEM185B, STAT5B, SNX2, ATG13, SMARCC2, MAPRE1, CISH, GEMIN8, METRNL, PHF5A, CTNNA1, PPM1B, KLF6, FUCA1, HSPH1, CCDC50, TUSC3, NIPBL, TP53BP1, COX11, RIOX2, SUSD6, BRK1, HIF1A, ERH, TNRC18, PDLIM7, IFT80, REEP3, SQSTM1, RSRP1, CA9, SFMBT2, TRAF3IP3, TAF15, DNASE1L3, NIPSNAP3B, MED14, CDKN1A, NAA20, CD200R1, TADA3, RFC1, UBE2F, LFNG, STOML2, MBIP, DUSP22, LRRC41, ADAP2, ENSA, FLT3, STYXL1, SLC8A1, MED9, DIRAS2, FEZ2, ZNF394, PDZD8, PTK2, MAP4K5, TFB1M, TSEN15, SLA, ZNF641, ERP29, APEH, SERPINA1, H2AZ1, RCC1, DDOST, CCND1, ISG20, WDR18, AP5M1, MARCKSL1, STK38, ECHDC1, CCDC25, OTUD4, PCBD1, SMAP2, MFSD11, RIC8A, TRIB1, MTHFR, CST7, MICOS13, POLD4, H2AX, IL1B, MPV17, MRPL45, INO80E, MED31, TNNI2, DNAJC2, FAM167A, SLC38A9, SLC25A39, CHD2, TBCD, SNF8, ARL2, VARS2, SOCS1, ITGAL, COPS4, NSUN6, FARP2, FOS, CHD7, TMEM238, BLOC1S4, ILRUN, RASGRP1, ADRB3, GBP3, TRIM44, AFG2A, RABL6, SLC35A4, SRP14, ARMC10, WBP4, MSH6, WRNIP1, INTS9, UBTD1, C10orf143, PYHIN1, FAM117B, SNRPE, DEK, IFI16, PIK3R1, IGFBP6, EIF3G, NR4A1, SCN9A, VPS51, TNFSF13B, SUPT5H, HDAC3, CXCL9, YIF1A, CD40, TSPYL5, MTMR6, VAMP4, ELOC, OTULIN, RINT1, RNF19B, WHR1, RHOH, TIMP1, MIDEAS, SEPTIN8, MT2A, NXPE3, SIVA1, CORO1C, CWC22, GLRX3, NDUFB10, LAMTOR3, UBE2J1, RTRAF, TAF1B, GLDN, KRIT1, PPM1M, OXSR1, AHCTF1, CD2AP, PLAAT3, FNBP1L, INIP, MRPL52, CRNKL1, SLF1, CS, EHBP1L1, NPM3, SERTAD1, APOBEC3D, BBX, PLCB2, DUSP5, UEVLD, AP3D1, JMJD4, SERBP1, POLR2I, BRI3BP, TPM2, SPRTN, CCDC90B, GPR31, PLSCR1, PPP1R2, TCF4, GNAO1, PPIF, IFI27, MAP3K8, SREBF2, CAPN2, RIF1, NSD1, TNIP2, ADD3, ING3, CSTF2T, ANKZF1, BCL2L13, FAM241A, FLYWCH2, PWWP2A, HTATSF1, RNF220, SARS1, RBM34, KDM5B, ASB2, IL27RA, ITGB7, RALA, RNF121, PEX2, MED12L, SPATS2L, RNASE6, GRSF1, CSF2RB, SLFN5, ACTR1A, STIM1, MYO9A, TESK1, TAPBP, DERPC, ASB3, PDK3, MAPKAPK2, MRTO4, NECAP1, OAS2, LAMP2, MEF2C, IL18BP, TECR, ADIPOR2, BATF, TAF6L, LMBR1, H1-10, CIC, CCDC9, HSPA14, FAM91A1, MTERF1, BTBD3, MDM2, DDX47, PLAAT4, RBM19, DPY19L2, PBRM1, NSMCE1, PUS1, ST7, ALG2, SHFL, ABHD16A, AP3S2, SELENOK, HMGXB4, CLIP1, BCL3, RNF213, DNAJC9, APOE, PLXNB2, TMIGD3, LSM12, CD300LG, PCNP, NUB1, PSMD8, ARL6IP4, ITGAX, OSER1, ST13, CD38, FOXN3, UTP18, GUCY1B1, ANKMY2, CDK14, ANXA1, SC5D, EIF4A3, IRF1, IKBKG, CACYBP, UCP2, DDX1, LBR, PHC2, AP3B1, MRPL21

Column: ppat.1012456.s002.xlsx-cDC2_2dpi-Unnamed_0
Genes (434): TARS1, ODC1, NT5C3A, APOL2, TAPBP, PFDN5, FLT3, PSMA5, IFIT1, MX2, PLAC8, SLC25A6, TREM2, RARRES1, NMI, CD48, PLA2G15, FPR1, RRBP1, H2AC6, EXT1, CD14, PARP9, APOBEC3H, CKB, SCARB2, CAMK1D, FCN1, CD200R1, CCND1, DDX60, MRPL40, BCL2L14, RNF213, PARP15, IFI6, MT2A, SNX6, DTX3L, TNK2, IL15RA, CTNNBL1, PTRHD1, IFI27, TRIM25, MOCOS, TRANK1, CD40, LMNB1, CFLAR, FCER1A, PI4K2B, IFI35, CPVL, SOD2, CD68, WARS1, ARMC8, RGCC, MOV10, NAAA, TRIM5, LAP3, CNIH4, CD69, LTC4S, RBCK1, S100A4, GPX1, TCIRG1, APOE, RAB8B, CCR7, IDO1, XAF1, STX11, EVL, HNRNPH2, NAGK, AKR7A2, NR4A3, ARHGAP22, MRAS, CFD, SPTLC2, MOB3B, EPSTI1, MED17, HERPUD1, ROGDI, VAMP5, TSC22D3, GPX4, PDK4, CLNK, FAM241A, OAS1, CUL1, IL13RA1, RUNX1, CXCR4, PSME1, HARS1, SCIMP, IFIT3, EIF3L, ARMCX1, ADA, EIF2AK2, SORT1, IRF1, ZBP1, RILPL2, RNF130, SMCHD1, TNFSF10, DRAP1, TRIM21, ISG20, RNF114, OAS3, CBR1, BAK1, SIGLEC5, DHX58, TMEM123, IGBP1, ATP8B4, HSH2D, SERPING1, HSPA5, CD164, NBN, LIPN, RIN2, TRIM14, SDC2, TBK1, HIGD2A, CERS6, HELZ2, YARS1, PABPC1, ANXA1, OPN3, CD1A, PRSS55, GIMAP4, RABGAP1L, STAT1, MOB4, IRF9, OASL, SAMD9L, SLC38A5, CD52, JPT2, SIGLEC1, PPM1J, SP100, ATF3, PARP14, CD1C, CCSER1, UNC93B1, ASNS, STAT2, XBP1, IFI44L, BST2, EIF2S2, NDUFAF3, PLA1A, CYBRD1, CHMP5, DNPEP, TREX1, SOCS1, IFI16, CD44, CD1E, CITED2, HERC6, BIRC2, MYD88, ACAD10, ADAR, GRB2, STAP1, CCL17, PLEKHO1, TMEM140, PML, RTN1, RSAD2, FBXO6, NAPA, DDX60L, BIRC3, LAT2, CXCL9, FES, EHD4, CARD19, HMOX1, SLC25A37, PSMA2, PSMB9, GM2A, NR1H2, NIBAN1, PLA2G4C, MANF, AEBP2, HK1, ETV7, DDT, GALNS, HSBP1, SLFN13, BID, CNP, APLP2, PSMB8, INSIG1, VDAC3, PID1, DHRS9, TOR1B, TRAFD1, SNX29, DRAM1, TOR1AIP1, PSMB10, PZP, ZNFX1, ATF5, GPR34, BCL3, PSMA3, HERC5, GADD45B, SAR1A, ETV6, LGALS3BP, NINJ1, SAMD9, UBE2L6, MX1, CCNI, PALM2AKAP2, HSPD1, SPATS2L, IL1RN, ACSL1, GCH1, SLC1A5, TMEM50A, SLC71A2, SP110, DDIT3, CXCL10, JAML, CD36, STK17A, ZC3HAV1, MCL1, SLC25A43, PSMA4, CLEC2B, IFIT2, PHLDA2, RNF19B, PIK3AP1, SMARCA5, CD86, APOL6, NUCKS1, RIGI, RHBDF2, HIRA, PHF11, SAMD4A, IFI44, ATP6V0A1, ECPAS, HSPH1, ARHGDIB, CLEC10A, KCNMA1, XRN1, NSA2, DYNLT1, MLKL, PSMA6, MPZL1, NUB1, ALOX5, ID2, SCAPER, ATP13A1, DEK, FBXO7, SUCNR1, SLFN5, ARHGAP24, SHISA5, APOBEC3D, PCYOX1, TMEM176B, SELPLG, LGALS3, GLIPR2, YPEL3, RAMP1, UBE2E2, TBC1D8, A4GALT, STAMBPL1, SMC6, CMPK2, LY86, VAMP8, RAB5C, NEIL2, PSMB2, RETN, TGFBI, CD9, LSM2, CIMAP1B, PSMF1, IL18BP, CYP27A1, EIF4B, CSRNP1, SARS1, CPM, MRC1, PTK2B, SNX5, RGL1, SDC3, KCNH7, GIMAP7, TNFSF13B, PIM3, PSME2, IFIT5, APOBEC3A, CD80, EEF1G, RNF149, JAK2, RIPK2, DNAJA1, SRGAP2, RAB32, PLAAT3, IRF7, ID3, TFG, RAB7B, TDRD7, FAM111A, PLBD1, CFP, CIRSR, MPP1, ABHD6, MINK1, DSE, CISD2, EIF3E, VOPP1, GLRX, SYNE2, DUSP5, ADAM19, PLSCR1, PPP1R14A, BBX, CAT, DDIT4, ASAH1, RTCB, GPR132, IL27, ATP6V1B2, MARCKSL1, FNBP1, QARS1, SLC3A2, PLAAT4, SLAMF9, TLR3, SH3BGRL, TOMM7, BCL2A1, RAB8A, GBP7, NCAM1, APOC1, OAS2, MTHFD2, PTPRA, ATP5F1A, FERMT3, NAMPT, ALKBH7, KCTD14, CGAS, CXCL11, SGK1, NCOA7, ATOX1, JUN, STAT3, BTG2, PLEK2, CASP1, PARP12, LTA4H, ERO1A, EEF2, CD38, ISG15, TANK, SHFL, LIG1, FMNL2, GBP3, CD1B, TUBB6

Column: ppat.1012456.s002.xlsx-cDC2_NX-Unnamed_0
Genes (270): MT2A, CPM, NAAA, TMEM176B, CIMAP1B, IL1R2, PLD4, CLDN1, BRD2, CD1E, DHRS9, SLC3A2, IFI44, ATP6V0D1, CBR1, CRIP2, SIGLEC6, GIMAP4, CCL17, CD36, ABCA6, PSMB9, CD1C, OAS2, SLFN5, PTGER4, MARCKSL1, RIGI, TFEC, ADA2, LAIR1, PSMB10, ETV6, IFI35, UNC93B1, CD68, BIRC3, OPN3, CCND1, GBP3, RGS10, PLAAT3, CAMK1D, NUB1, S100A6, ID3, RUNX2, STAT2, MPP1, IFIT1, MARCHF2, FCGR2B, TNFRSF14, SOD2, SECISBP2L, OASL, VRK2, STAT1, IRF1, ARFGAP3, NAP1L4, MICB, PLA1A, ATP6V0A1, RGS2, IDO1, CLEC4A, NDUFV3, IRF7, SPATA6, LIG1, MRC1, BATF3, RTN1, MYOF, SNX22, LGALS3BP, ABHD12, PALM2AKAP2, DCK, RGS1, PLD3, IL15RA, IL4R, UBE2L6, CISH, CD37, ARHGAP26, AHNAK, HVCN1, S100A4, RTCB, CD81, BHLHE41, HERC5, NAPA, NDRG1, IFIT3, SPATS2L, PTPN1, PSMD13, ALOX5, RNF213, NDUFC2, LMNA, ATG3, CXCL10, CD1A, DUSP5, UCP2, ARHGAP18, RASL10A, CD9, LIMK1, CYP27A1, RAB8A, PLAU, IFNAR2, PML, IFIT5, HSBP1, DCPS, CD200R1, RNF114, RNF144B, APOBEC3D, RAB7B, ATOX1, RAMP1, LPAR5, MPHOSPH8, FABP4, RARA, IRF9, PTPN2, BCL2L14, CD207, ACSL1, EPSTI1, AQP3, XAF1, CD33, YBX3, LFNG, FKBP2, U2AF2, CD274, RIPK2, GNAO1, RNF126, CXCL11, ESYT1, PLA2G4C, APOL2, CLEC5A, CD83, SLC31A2, NINJ1, MTHFD2, WDR13, CD44, TAPBPL, MIDEAS, IFI44L, PLAAT4, PRKAR2B, CHST11, PARP14, INPP5D, GABARAPL1, ALPK1, NDRG2, SP110, HMGA1, CXCL9, FDFT1, YWHAH, GORASP1, APOL6, IFIT2, SLAMF7, IL1RN, BPNT2, AGPAT3, HACD4, ADRB3, IRF8, DDX60, CREM, ISG15, NMI, NCOA4, RIPOR2, SCPEP1, CD1B, TUBB6, LY86, CLEC12A, IL18BP, PYCARD, VOPP1, DHX58, LTC4S, MX1, PLAC8, VMP1, CLIC2, PSME1, DBNDD2, CUL1, AP3S2, IFI27, LMNB1, FCER1A, GBP7, TAGLN2, PLXDC2, EIF2AK2, PSME2, CLEC2B, CRIP1, ADAP2, IFI6, LAP3, ZNRF1, CLEC6A, OAS1, GPNMB, UBE2E1, ADAR, STX11, SPAG9, GUK1, MTHFS, PLP2, XRN1, ELK3, RRBP1, RALA, BCL2A1, TNFSF13B, VAMP5, PID1, NR4A3, DHRS7, CFLAR, TANK, GPR34, DNPEP, PDLIM1, BBC3, CAPN2, UBE2E2, TBC1D8, AP1S2, RASGEF1B, CUTA, CD38, TSC22D3, MRPL23, IGSF8, SAMD9L, PARP3, H1-0, HEXA, ISG20, MX2, NCOR2, DSE, SNX1
